Source: Rummagene, which extracts columns of genes from supplementary tables. Genes are given as human symbols even where the study used another organism, and not in the table's order.

Genes (12): SCAF11, NLRP3, GSDMD, MEFV, NLRC4, AIM2, IL18, MYD88, PYCARD, CASP1, NFKB1, NOD1
Column: 12929_2024_1074_MOESM1_ESM.pdf-2-IL1B_3

Genes (19): ADRA2A, PRKAR2A, AKAP11, RAF1, ADCY7, RGS2, GDPD3, APEX1, PTGER3, ADCY4, AKAP12, RAPGEF3, GRK4, PDE3A, CAMK2A, ATF4, ADRA2C, DUSP6, PDE1B
Column: 12929_2024_1074_MOESM1_ESM.pdf-3-AKAP6

Paper: PMC11337750
